Paper: PMC8400830
Source: Rummagene, which extracts columns of genes from supplementary tables. Genes are given as human symbols even where the study used another organism, and not in the table's order.

Column: 13046_2021_2074_MOESM15_ESM.xlsx-DLD-1-Table_S5a
Caption: mass spectrometry and the list of RNA-binding proteins (RBPs; http://www.ablife.cc) are shown in Table **S5**  Additional file 15: Table S5. Differential proteins identified by mass spectrometry in DLD-1 and LoVo and the list of RNA-binding proteins
Genes (12): ANXA2 C1QBP HNRNPK ID1 MTAP MYH9 PABPC1 PDIA6 PSMA8 PSME1 PUF60 RAN

Column: 13046_2021_2074_MOESM15_ESM.xlsx-DLD-1-Unnamed_2
Genes (13): AHCY ANXA11 ARF3 CAP1 DLD DPM1 EEF1D ID1 MIF PARK7 PGK1 PRDX6 VDAC2

Column: 13046_2021_2074_MOESM15_ESM.xlsx-DLD-1-Unnamed_4
Genes (11): ALDOC ANXA3 ANXA4 ETFA FDPS FLNB ID1 MT-CYB PEBP1 SLC25A6 VDAC3

Column: 13046_2021_2074_MOESM15_ESM.xlsx-DLD-1-Unnamed_7
Genes (14): AFP ALDH5A1 ARF6 DDOST HMGB1 ID1 MOB1A MYDGF NME1 NME2 PPP1CA SRSF6 TCEA1 UBA1

Column: 13046_2021_2074_MOESM15_ESM.xlsx-LoVo-Table_S5b
Genes (14): CARD19 EEF1B2 ENO1 HNRNPH1 HNRNPK HSPE1 ID1 INTS2 KTN1 NPM1 RPL32 RPL37 SQOR VCL

Column: 13046_2021_2074_MOESM15_ESM.xlsx-LoVo-Unnamed_1
Genes (14): ANLN BRPF3 CDK13 CKAP4 ESYT2 HSP90AB1 ID1 LRMDA NACA NFYB PKP1 PPFIBP1 PPP6C RPS26

Column: 13046_2021_2074_MOESM15_ESM.xlsx-LoVo-Unnamed_2
Genes (12): ALB ANKHD1 CHCHD3 CLINT1 GSTP1 H3-3B IARS1 ID1 LYZ PSMA6 UBB ZFYVE27

Column: 13046_2021_2074_MOESM15_ESM.xlsx-LoVo-Unnamed_3
Genes (14): ABCA4 ANXA1 ARG1 CCNT1 COL17A1 ETV4 GGT7 ID1 RPL14 RPS24 RPS7 SORD TUFM WIZ

Column: 13046_2021_2074_MOESM15_ESM.xlsx-LoVo-Unnamed_4
Genes (14): AHNAK AHSG ATP5F1A BLMH EZR FKBP4 ID1 LIMCH1 RBM12B S100A9 SLC25A23 SYNPO2 UBAP2L YTHDF2

Column: 13046_2021_2074_MOESM15_ESM.xlsx-LoVo-Unnamed_5
Genes (14): ALDOA ATP5F1B CCT8 GAPDH HSP90AA1 ID1 IL32 PFN1 RPL22L1 RPL28 RPS27L SNRPD2 TRRAP TXN

Column: 13046_2021_2074_MOESM15_ESM.xlsx-LoVo-Unnamed_6
Genes (13): CDK5R1 CSF2RB DCD DSC1 ID1 INSR KPLCE LDLRAD4 RPS27 S100A8 SLIT2 TRNP1 UMODL1

Column: 13046_2021_2074_MOESM15_ESM.xlsx-LoVo-Unnamed_7
Genes (6): ALPK2 ID1 PARS2 RALY SIKE1 YPEL2

Column: 13046_2021_2074_MOESM15_ESM.xlsx-RBPs-Table_S5c
Genes (61): AATF ACTB ACTN4 ADAR ALDOA ASS1 ATP5F1A ATXN2 CALR CDKN2A CS CSTB DCN DNM1 DYNC1H1 EEF2 EIF2AK2 EIF2S1 ENO1 FDPS FKBP4 FLNA FLNB FUS GRN HADHB HMGB1 HNRNPA1 HNRNPA2B1 HSD17B10 HSP90AA1 HSPA5 HSPA8 HSPA9 HSPD1 HSPG2 ID1 JUN LBR LRP1 MECP2 NME1 NQO1 P4HB PARP1 PCSK9 PPARGC1A PTPN1 RBM8A RP9 RPS27A RTN4 SFPQ STXBP1 TARDBP TFAM TFRC TPI1 TUBB VCP WT1

Column: 13046_2021_2074_MOESM15_ESM.xlsx-RBPs-Unnamed_1
Genes (61): ABT1 ACTN1 ADK ALDH18A1 ANXA11 APEX1 ARF1 ATP5F1C CAST CELF1 CELF2 CTNNA1 DDX21 EBNA1BP2 EIF4E ELAC2 ELAVL4 FARSA FASN GPX4 GRB2 HNRNPDL HSP90B1 HSPA1A HSPA1B ID1 IMMT KPNA2 MAPRE1 MAZ MDH2 MKI67 MTPAP NDUFV3 PEBP1 POLR2L PRDX1 PRKRA PTBP1 QKI RAN RBM25 RBM4 RPS6 RSRC1 SCG3 SMNDC1 SNRNP70 SNRPA SPTAN1 TCP1 TPT1 TSNAX TTF2 TXN UBC UBE2D1 UBE2L3 YLPM1 YWHAE YWHAH

Column: 13046_2021_2074_MOESM15_ESM.xlsx-RBPs-Unnamed_2
Genes (61): ADARB1 ANP32A ANXA7 ATXN2L BICC1 BMS1 BZW2 C1QBP C4BPA CCAR1 CDK11B CKAP4 DDX39B EEF1A1 EIF3A ELAVL1 ELAVL2 ELAVL3 EXOSC1 GDI2 GLRX3 GTPBP4 H1-5 HMGCS2 HNRNPF HNRNPH3 ID1 IFIT2 IFIT5 KHSRP MARK2 MRPL43 MSI1 NACA NOLC1 NUCLEOLIN PEG10 PPIL2 PPP1R10 PPP1R9B PPP2CA PPRC1 PRMT5 PRRC2C PSMC1 RBM17 RPL4 RPP30 RPS23 RPS3A SCAF11 SEC23IP SORBS2 SRSF3 SUPV3L1 TFB1M TFB2M TIAL1 UBE2I YWHAZ ZYX

Column: 13046_2021_2074_MOESM15_ESM.xlsx-RBPs-Unnamed_3
Genes (61): ADARB2 ANP32B AQR CDC5L CPEB3 CSTF2T DBR1 DDX1 DUSP11 EIF4A1 EWSR1 FMR1 GFM1 HARS2 HLA-A HNRNPH1 HNRNPK HSPB1 ID1 KPNB1 KRT18 LGALS1 LGALS3 MATR3 MRPL10 NAP1L1 NOC3L NOP56 NPM1 PABPC1 PABPN1 PEF1 PFN1 PNPT1 PPIA PPP1R8 PPP2R1A PRMT1 PRPF18 RBFOX1 RBM45 RRP1 RRP12 SERPINH1 SF1 SF3B4 SMN1 SON SREK1 SSR1 TAF15 TNPO1 TRA2B UBA1 UPF1 UTP20 XRN2 ZCCHC24 ZNF326 ZNFX1 ZRSR2

Column: 13046_2021_2074_MOESM15_ESM.xlsx-RBPs-Unnamed_4
Genes (61): ADD1 ANXA2 CCT3 CCT4 CCT6A CPSF6 DDX41 DDX42 DDX5 DHX15 EEF1G EIF4G1 ERAL1 GIGYF2 GOT2 HDAC2 HNRNPA3 HNRNPD HNRNPL HNRNPU HSP90AB1 HUWE1 ID1 NGRN NKRF NONO NUDT21 PCBP2 PDIA3 PPIL4 PSMD4 PSPC1 RAVER1 RBM19 RBM3 RBMS1 RBMS2 RPL11 RPL12 RPL14 RPL19 RPS14 RPS5 RPS8 RPS9 RTRAF SERBP1 SF3A1 SF3A3 SF3B3 SLC25A5 SNRPD2 SSBP1 SUMO1 SYNCRIP TSLIG3A TUFM TXNL4B UBAP2 UBAP2L UBFD1

Column: 13046_2021_2074_MOESM15_ESM.xlsx-RBPs-Unnamed_5
Genes (61): ACAA2 BUD23 CHERP CLK1 CLTC GANAB H1-2 HSPA1L HSPE1 ID1 LIN28A LSM14A MANF MRPS9 NCBP1 NMT1 NOVA1 NUCKS1 POLR2A POLR2B POLR2C POLR2D POLR2E POLR2F POLR2G POLR2H POLR2I POLR2J POLR2K PPHLN1 PRPF8 PUF60 PURA ROCK2 RPL10A RPL13 RPL23A RPL28 RPL7A RPS11 RPS15 RPS16 RPS2 RPS20 RPS27 RPS3 SMG1 SRRM2 SYNE1 TBCA TCERG1 TRAP1 U2AF1 U2AF2 UBE2N USP36 WBP11 WDR75 XRCC6 YWHAG ZMAT5

Column: 13046_2021_2074_MOESM15_ESM.xlsx-RBPs-Unnamed_6
Genes (61): AKAP8L BAG4 BST2 BTF3 CHD3 CISD2 CORO1A ECH1 EIF3E EXOSC10 EXOSC9 EZR FBL HELZ HLTF HMGN2 HNRNPC ID1 IFI16 LUC7L LUC7L2 METAP2 MTDH MYH9 MYOD1 NOP14 PABPC4 PHF5A POU5F1 PPIG PPIL1 PRKDC PRPF40A PRPF40B RBM5 RBMXL1 RDX RIMS1 RPL5 RPL7 RPS17 RRS1 SAFB SBDS SCNM1 SNW1 SRSF4 SUMO2 TBL2 TIA1 TOP1 TUT7 UBTF USO1 UTP14A XRCC5 YTHDF3 ZCCHC17 ZFC3H1 ZFP36 ZFP36L1

Column: 13046_2021_2074_MOESM15_ESM.xlsx-RBPs-Unnamed_7
Genes (60): AFF2 ALG13 BUD13 CLP1 CNBP DDX20 DDX23 DHX16 DKC1 DROSHA FIP1L1 FSCN1 GNL3 HNRNPR HOXB6 IBA57 ID1 KIF1C LAS1L LRPPRC LSM2 MBNL1 MRPL19 MTO1 MYO5A NCOA5 NLRP11 OASL PARN PHF6 PLEC PQBP1 PRPF3 PRPF31 RALY RARS2 RBM10 RBM28 RNPC3 RNPS1 RPGR RRP9 SMC1A SNRNP200 SNRNP35 SNRPB SNRPN SNTB2 STAU2 TACO1 TCOF1 TNS1 TOP2A TSEN2 TSEN34 TSEN54 XAB2 YARS1 ZC3H10 ZC3HAV1

Column: 13046_2021_2074_MOESM15_ESM.xlsx-RBPs-Unnamed_8
Genes (61): ARHGEF1 CANX CAVIN1 COL14A1 CRKL CSRP1 DCD DSP EIF2S2 EIF4A3 EIF4H EIF5A FKBP3 FNDC3A FXR2 GAR1 GEMIN5 GEMIN8 HDGF HNRNPAB HNRNPM ID1 IGF2BP2 IGF2BP3 ILF2 IMP3 KHDRBS1 LSM1 LSM3 LSM4 LSM5 LSM6 LSM7 NAP1L4 NHP2 NOVA2 PELP1 PPIB PRPF4 PRPF6 RPL29 RPL32 RPLP0 S100A4 SLC3A2 SNRPB2 SNRPD1 SNRPD3 SNRPE SNRPF SNRPG SPEN SPTBN1 SRSF2 SSB STIP1 TGS1 TMSB4X TRIM28 TRIP6 XPO1

Column: 13046_2021_2074_MOESM15_ESM.xlsx-RBPs-Unnamed_9
Genes (61): ABCF1 APEH BOP1 BZW1 C1orf35 CDK13 DIS3 DUSP14 EFTUD2 EIF4G3 EIF5A2 FRG1 H1-0 H1-4 HMGB2 ID1 KHDRBS3 KTN1 MRPL28 NSUN2 NSUN5 PRRC2A PRRC2B PSIP1 PTBP2 PTCD2 PUS1 RBM15 RBM20 RPL10 RPL15 RPL17 RPL26 RPL35A RPS10 RPS19 RPS24 RPS26 RPS28 RPS7 SARNP SARS2 SART1 SEC63 SECISBP2 SND1 SRFBP1 SRP72 SRPK1 SRPK2 SRRT SRSF6 TPR TSFM TUT1 TUT4 USP10 UTP3 YARS2 YTHDF1 ZCCHC7

Column: 13046_2021_2074_MOESM15_ESM.xlsx-RBPs-Unnamed_10
Genes (61): ANKRD17 CASC3 CEBPZ CHD2 CLK3 CPEB4 CSNK1E DAZ1 DAZ4 DDX18 DDX3X DDX6 DHX9 EPPK1 FASTKD2 G3BP1 GOLGB1 H1-10 H1-3 ID1 LIN28B LTA4H MBNL2 MCAT MOV10 MRPL3 MRPL40 MRPL44 MYBBP1A NOL3 NUFIP2 NUSAP1 PES1 PNN PPP1CC PUM1 R3HDM2 RPL21 RPL23 RPL24 RPL31 RPL36A RPL37A RPSA SNIP1 SRSF1 SRSF10 SUCLG1 TENT5A THOC2 THOC6 TOP3B TRIM25 UPF3B WDR43 XIRP1 YBX1 ZC3H14 ZFP36L2 ZFR ZNF346

Column: 13046_2021_2074_MOESM15_ESM.xlsx-RBPs-Unnamed_11
Genes (61): A1CF AHNAK ALDH6A1 ALKBH5 ALYREF BCLAF1 CPSF2 CWC22 CWC27 DDX39A DEK DHX38 EED EIF3H EIF5B FAU FBRSL1 H4C15 H4C8 HEATR6 HK2 ID1 IGF2BP1 ILF3 KCTD12 LARP1 MAP3K20 MRPL9 MRPS24 NAA15 NOP2 NUMA1 OLA1 PA2G4 PCF11 PPAN PPIE PRMT7 PRR3 RBM39 RBMX RPL6 RPS12 RPS18 RSL1D1 SAMD4A SAMD4B SCAF1 SF3B1 SRP14 SRSF5 SRSF9 SSRP1 TCF20 TPD52L2 TRUB2 WDR36 WDR46 YTHDC1 ZC3H4 ZMAT3

Column: 13046_2021_2074_MOESM15_ESM.xlsx-RBPs-Unnamed_12
Genes (61): ACIN1 AKAP1 AKAP17A API5 BRDT BYSL CCDC9B CNOT1 CTNNBL1 DDX17 DHX32 DIAPH1 DIDO1 EIF3C EIF3CL EIF3D EIF4A2 EIF4B ELAPOR1 ERH ESRP1 FAM120A FASTK FASTKD3 FUBP1 FXR1 GTF2F1 GTPBP1 ID1 IVNS1ABP JMJD6 L1TD1 LYAR MEX3A MRPL13 MYO18A NOC2L NOL10 NOMO1 PCBP1 PKN2 POLRMT POP1 PRPF38B RBFOX2 RBFOX3 RBM14 RBM47 RBPMS RPL18A RPL3 RPL30 RPS13 RTF1 SEC61B SRSF7 SUPT5H TAGLN2 TES TRMT1L XPO5

Column: 13046_2021_2074_MOESM15_ESM.xlsx-RBPs-Unnamed_13
Genes (61): APOBEC3B ARCN1 CAPRIN1 CCDC47 CIRSR CLNS1A CPEB1 DARS1 DAZ2 DAZ3 DAZL DDX10 EDF1 EIF1B EIF2D EIF4E2 EIF4G2 FASTKD4 FASTKD5 G3BP2 GRSF1 HEXIM1 HTATSF1 ID1 LARP7 LGTN LRRC59 NASP NBPF10 NKAP PAK1IP1 PUM2 PURB RBBP6 RBPMS2 RC3H2 RPL22 RPL27 RPS21 RPS25 RPS4X RRBP1 SAP18 SART3 SCAF4 SEC61A1 SF3B5 SRPK3 SRRM4 SRSF11 SSBP3 STRBP SYF2 TCF25 TRIM71 TXNL4A UNK WTAP ZNF593 ZNF598 ZNF622

Column: 13046_2021_2074_MOESM15_ESM.xlsx-RBPs-Unnamed_14
Genes (61): AEN ANKHD1 CDC42EP4 CHLSN CSDE1 DHX30 DNAJC2 DUT DYNC1LI1 EIF1AX EIF4ENIF1 FUBP3 HNRNPA0 HNRNPLL ID1 KHDRBS2 KRR1 LARP4 LSM10 LUC7L3 MAP4 MFAP1 MKRN1 NAA38 NAF1 NGDN NOL8 NXF1 OTUD4 PATL1 PDIA4 PDIA6 PPP4R2 PRPF19 RBM12 RBM23 RBM26 RBM6 RCC2 RPL27A RPS15A SDAD1 SF3B2 SLBP SLIRP SRRM1 STAU1 SUB1 SUPT6H SURF6 TCEA1 TFIP11 THOC5 TNRC6B TWF2 UBE2O VIRMA YBX2 YJU2 YTHDF2 ZC3H15

Column: 13046_2021_2074_MOESM15_ESM.xlsx-RBPs-Unnamed_15
Genes (61): AKAP8 APOBEC3C APOBEC3F APOBEC3H ASCC3 BRIX1 CCDC86 CSTF1 DDX51 DDX52 DDX54 DDX55 DDX56 DHX29 DHX33 DHX36 DMGDH DZIP3 ESS2 FTSJ3 HEATR1 HERC5 HMGB3 ID1 IMP4 IPO5 MEPCE MEX3B MEX3C MRPS26 MSI2 MTREX NAT10 NPM3 NUP42 PNO1 POLR1E PWP1 RAMAC RBM34 RBM38 RC3H1 RPF1 RPL13A RPS27L RRP8 SAFB2 SAMSN1 SLU7 SNRNP27 SPATS2 SPATS2L TBL3 TDRD3 TNRC6A TRIM56 URB2 USP39 WDR3 WDR83 YTHDC2

Column: 13046_2021_2074_MOESM15_ESM.xlsx-RBPs-Unnamed_16
Genes (61): CCDC124 CCDC137 CRNKL1 DCAF13 DDX24 DDX47 DHX8 EMG1 ESF1 EXOSC2 EXOSC4 EXOSC6 FARSB FCF1 GNL2 GRWD1 GSPT1 HNRNPA1L2 HNRNPCL1 HNRNPH2 HNRNPUL1 ID1 KRI1 LARP4B MAK16 MPHOSPH10 MRTO4 NOC4L NOL11 NOL6 NOP16 NOP53 NSA2 NVL PDAP1 PDCD11 PLRG1 POLDIP3 PRPF38A PWP2 REXO4 RPF2 RRP1B RRP36 SMU1 SNRPC SRP68 SUPT16H TEX10 TRMT2A TSR1 URB1 UTP15 UTP18 UTP6 WDR77 XRN1 ZCCHC3 ZNF579 ZNF638 ZNHIT6

Column: 13046_2021_2074_MOESM15_ESM.xlsx-RBPs-Unnamed_17
Genes (61): BCCIP C11orf68 C1orf52 CCDC59 CDK12 CGGBP1 CIRBP CPSF4 CSTF3 DAP3 DAZAP1 DDX27 DDX28 DDX31 DDX50 DHX35 DHX57 DNAJC21 DNTTIP2 EIF5 ENOX1 GPATCH4 GPATCH8 GTF2E2 HDLBP HMGN5 HNRNPUL2 ID1 INTS6 MACF1 MKRN2 MRPL42 MRPS11 MRPS28 MRPS7 NIP7 NOA1 NOL7 NOM1 NOMO2 NOMO3 NOP58 PAPOLA PARP12 PCBP4 PCDH20 PNISR POLR1G PPAN-P2RY11 PURG RBM46 RBMS3 RPL36 RPN1 SECISBP2L SELENOH THOC1 TRPT1 UCHL5 WDR6 ZNF768

Column: 13046_2021_2074_MOESM15_ESM.xlsx-RBPs-Unnamed_18
Genes (60): BCAS2 C12orf43 CPNE3 CPSF1 CSTF2 CWC25 DIMT1 DNAJC17 DUS3L EIF3J ESRP2 ETF1 FNDC3B FYTTD1 GEMIN7 GSPT2 ID1 LSG1 LSM14B MBNL3 METTL16 MRPL11 MRPL14 MRPL15 MRPL20 MRPL27 MRPL32 MRPL4 MRPL41 MRPL54 MRPS14 MRPS21 MRPS30 MRPS31 MRPS5 NMD3 NOSIP PHAX POLR1F PTRH1 RBM7 RBMX2 RBMY1A1 REPIN1 RPS19BP1 RPUSD3 RPUSD4 RRAGC RRP15 SRP19 SRSF8 SURF2 TRA2A TRMT1 TRMT6 UTP25 WDR33 ZC3H7B ZCCHC9 ZNF385A

Column: 13046_2021_2074_MOESM15_ESM.xlsx-RBPs-Unnamed_19
Genes (60): ARL6IP4 BUD31 CCDC12 CCDC9 CD2BP2 CDC40 CLK2 CLK4 CNOT4 CPSF3 CPSF7 CWC15 DDX46 DNAJC8 EIF3G FLYWCH2 HMG20B ID1 LARP1B LRRC47 MAGOH MRPS23 MRPS27 MYEF2 NTPCR PPIH PRP4K PTCD3 RBM12B RBM15B RBM27 RBM33 RBMY1B RBMY1D RBMY1E RBMY1F RBMY1J RPL35 RPL8 S100A16 SLC25A11 SLTM SNRPA1 SRP54 STRAP SUGP2 THOC3 THOC7 THRAP3 THUMPD1 U2SURP WBP4 WDR25 ZC3H11A ZC3H13 ZC3H18 ZC3H7A ZC3H8 ZCCHC8 ZRANB2

Column: 13046_2021_2074_MOESM15_ESM.xlsx-RBPs-Unnamed_20
Genes (30): CELF3 CELF4 CELF5 CELF6 CHCHD1 CPEB2 ERI3 FAM120C FAM133B FAM32A FAM50A FSAF1 ID1 ISG20L2 MAGOHB MRPL1 MRPL39 MRPL45 MRPS12 MRPS15 MTHFSD MTIF2 NOL12 PABPC5 PUS7 R3HDM1 RBMXL2 RPP25 RRP7A SLC16A3

Column: 13046_2021_2074_MOESM16_ESM.xlsx-DLD_1_OEVSDLD_1_Vector-Table_S6_RNA-seq_between_circ-GALNT16_overexpression_and_control_RKO_cells
Caption: used to sequence the purified cDNA. The mRNA sequencing results are shown in Table **S6**  Additional file 16: Table S6. The mRNA sequencing results constructed in circ-GALNT16 overexpression and control RKO cells
Genes (388): ABCG1 ABTB3 ACER2 ACP3 ACTL10 ADAMTS14 ADAMTS15 ADGRB2 ADM2 ADRB2 AFAP1L2 AIMP2 ALDOC ANG ANGPTL4 ANKMY1 ANO1 AP4S1 AQP3 ARHGEF9 ARID3B ARL4C ARL4D ARMCX4 ASCL2 ATF5 ATOH8 ATP6V1E2 BEND3 BIRC3 BMF BNIP5 BORCS8 BRCA2 BTC C12orf76 C14orf93 C1QL4 C1RL C1S C2CD4C C3 C5 CACNA2D2 CALB2 CAP2 CBX5 CCDC122 CCDC28B CCDC88B CCDC92 CCL20 CCL22 CCN1 CCNG2 CD274 CDK20 CDK7 CDKN1C CDKN2B CDKN2D CEACAM1 CFAP251 CFAP44 CFTR CHAD CHI3L1 CHRD CLDN2 CMKLR2 COL9A2 CPA4 CRTAM CSF2 CSRP2 CX3CL1 CXCL1 CXCL3 CXCL8 CYP1A1 CYP24A1 DBN1 DBP DENND2D DEPP1 DET1 DHRS3 DLL1 DLL4 DNAH3 DNAJB4 DOCK8 DPEP1 DRC8 DUS3L DUSP4 DUSP5 DYNLT2 DYRK3 DYSF EEF1AKMT1 EFNB1 EGR2 ELAC1 EMP1 ENOX2 EPHA2 EPM2A EPN3 ERMAP ERRFI1 ERVMER34-1 ETNK2 ETV3 EVX1 FAIM FAM111B FAM131B FAM171A2 FAM222A FAM234B FAM86B1 FBXL16 FCHO1 FER1L6 FERRY3 FKRP FNDC11 FOSB GADD45B GEM GEN1 GLI2 GOLGA2 GOPC GPATCH4 GPC2 GPRC5B GRB7 GSDMB GTF2A1 GTF2IRD2B H1-0 H3C6 HAPLN3 HBEGF HBP1 HERPUD1 HES7 HOMER2 HOMEZ HSPA5 IER5 IFT70A IGFBP3 IGFBP6 IL10RA IL32 INKA2 INSIG2 INTS9 IQANK1 IRAK1BP1 IRS2 ITGA9 ITGAX JMJD6 JUN KCNC3 KCNN4 KCTD7 KHDC4 KLF7 KLHL24 KLHL28 KLHL4 KRCC1 KRT13 KRT15 KRT6A KRT81 KYAT1 LBHD1 LCMT2 LCN2 LDLR LENG9 LGALS1 LGR5 LPO LRRC3 LRRC37A3 LRRC8A LTB LYPD3 LZTS3 MAFF MBTD1 METAP1D MOCOS MRPS17 MT-ATP6 MT-CO2 MT-CO3 MT-CYB MTMR11 MTSS1 MXD1 NCOA5 NDRG1 NEK8 NEURL1B NEURL3 NFATC4 NFIL3 NGEF NIBAN1 NIPAL2 NKX6-1 NOL4L NOTCH1 NOX1 NR1D1 NR4A1 NR4A3 OASL OTUB2 OTULINL PADI1 PCBD2 PCK2 PDGFRL PDK4 PDSS1 PDZK1IP1 PELI2 PER1 PGBD4 PGF PGM2L1 PHYHD1 PIK3AP1 PKD2 PLAG1 PLAT PLAU PLAUR PLXNB3 PMP22 POFUT2 POGLUT2 POLA1 POU5F1B PPM1J PRDM1 PRKACB PRKAR1B PRMT6 PRSS53 PSAT1 PSKH1 PTPRH PYCR3 QRICH2 RAB3A RAB6B RAPGEF3 RASGEF1A RASSF5 RBM24 RCBTB2 REG4 RGCC RGS14 RGS2 RHNO1 RND1 RND3 RNF122 RNF39 RSRP1 SAA1 SAA2 SAMD9 SARM1 SAT1 SCART1 SCYL3 SDAD1 SDC4 SELENOM SEMA6B SEMA7A SERPINE1 SFPQ SFXN2 SGPP2 SH2D3C SHANK1 SIDT1 SIRT5 SLC16A13 SLC1A4 SLC25A37 SLC25A48 SLC2A3 SLC44A4 SLC5A1 SLC6A9 SLC8A1 SMPDL3A SNAI1 SNPH SOCS3 SORBS2 SP6 SPHK1 SPNS2 SPRN ST3GAL1 ST3GAL5 STOX1 STS SURF2 SYK SYNGR3 TASOR TCEA2 TCF4 TECTA TENT5B TFEB TFRC TGM2 THEM4 TIMM8B TIMP3 TIPARP TIPIN TLCD1 TMC7 TMCC2 TMEM52B TMEM74B TMEM97 TMPPE TNC TNFAIP2 TNFAIP3 TNFRSF25 TNFRSF9 TOE1 TP53AIP1 TPPP TRAK2 TRMO TTC34 UFSP1 UNC13A URAD UTP14A UTP20 WDR81 WNT5A WNT7B XYLT1 YIPF2 YOD1 YPEL2 ZBED2 ZBED3 ZBTB18 ZC3H4 ZFHX2 ZFP36 ZMYND11 ZNF107 ZNF268 ZNF362 ZNF37A ZNF425 ZNF467 ZNF497 ZNF594 ZNF629 ZNF697 ZNF699 ZSCAN5A

Column: 13046_2021_2074_MOESM16_ESM.xlsx-DLD_1_OEVSDLD_1_Vector-Unnamed_11
Genes (383): ABCG1 ABTB3 ACER2 ACP3 ADAMTS14 ADAMTS15 ADGRB2 ADM2 ADRB2 AFAP1L2 AIMP2 ALDOC ANG ANGPTL4 ANKMY1 ANO1 AP4S1 AQP3 ARHGEF9 ARID3B ARL4C ARL4D ARMCX4 ASCL2 ATF5 ATOH8 ATP6V1E2 BEND3 BIRC3 BMF BNIP5 BORCS8 BRCA2 BTC C12orf76 C14orf93 C1QL4 C1RL C1S C2CD4C C3 C5 CACNA2D2 CALB2 CAP2 CBX5 CCDC122 CCDC28B CCDC88B CCDC92 CCL20 CCL22 CCN1 CCNG2 CD274 CDK20 CDK7 CDKN1C CDKN2B CDKN2D CEACAM1 CFAP251 CFAP44 CFTR CHAD CHI3L1 CHRD CLDN2 CMKLR2 COL9A2 CPA4 CRTAM CSF2 CSRP2 CX3CL1 CXCL1 CXCL3 CXCL8 CYP1A1 CYP24A1 DBN1 DBP DENND2D DEPP1 DET1 DHRS3 DLL1 DLL4 DNAH3 DNAJB4 DOCK8 DPEP1 DRC8 DUS3L DUSP4 DUSP5 DYNLT2 DYRK3 DYSF EEF1AKMT1 EFNB1 EGR2 ELAC1 EMP1 ENOX2 EPHA2 EPM2A EPN3 ERMAP ERRFI1 ERVMER34-1 ETNK2 ETV3 EVX1 FAIM FAM111B FAM131B FAM171A2 FAM222A FAM234B FAM86B1 FBXL16 FCHO1 FER1L6 FERRY3 FKRP FNDC11 FOSB GADD45B GEM GEN1 GLI2 GOLGA2 GOPC GPATCH4 GPC2 GPRC5B GRB7 GSDMB GTF2A1 GTF2IRD2B H1-0 H3C6 HAPLN3 HBEGF HBP1 HERPUD1 HES7 HOMER2 HSPA5 IER5 IFT70A IFT70B IGFBP3 IGFBP6 IL10RA IL32 INKA2 INSIG2 INTS9 IQANK1 IRAK1BP1 IRS2 ITGA9 ITGAX JMJD6 JUN KCNC3 KCNN4 KCTD7 KHDC4 KLF7 KLHL24 KLHL28 KLHL4 KRCC1 KRT13 KRT15 KRT6A KRT81 KYAT1 LBHD1 LCMT2 LCN2 LDLR LENG9 LGALS1 LGR5 LPO LRRC3 LRRC37A3 LRRC8A LTB LYPD3 LZTS3 MAFF MBTD1 METAP1D MOCOS MRPS17 MTMR11 MTSS1 MXD1 NCOA5 NDRG1 NEK8 NEURL1B NEURL3 NFATC4 NFIL3 NGEF NIBAN1 NIPAL2 NKX6-1 NOL4L NOTCH1 NOX1 NR1D1 NR4A1 NR4A3 OASL OTUB2 OTULINL PADI1 PCBD2 PCK2 PDGFRL PDK4 PDSS1 PDZK1IP1 PELI2 PER1 PGBD4 PGF PGM2L1 PHYHD1 PIK3AP1 PKD2 PLAG1 PLAT PLAU PLAUR PLXNB3 PMP22 POFUT2 POGLUT2 POLA1 POU5F1B PPM1J PRDM1 PRKACB PRKAR1B PRMT6 PRSS53 PSAT1 PSKH1 PTPRH PYCR3 QRICH2 RAB3A RAB6B RAPGEF3 RASGEF1A RASSF5 RBM24 RCBTB2 REG4 RGCC RGS14 RGS2 RHNO1 RND1 RND3 RNF122 RNF39 RSRP1 SAA1 SAA2 SAMD9 SARM1 SAT1 SCART1 SCYL3 SDAD1 SDC4 SELENOM SEMA6B SEMA7A SERPINE1 SFPQ SFXN2 SGPP2 SH2D3C SHANK1 SIDT1 SIRT5 SLC16A13 SLC1A4 SLC25A37 SLC25A48 SLC2A3 SLC44A4 SLC5A1 SLC6A9 SLC8A1 SMPDL3A SNAI1 SNPH SOCS3 SORBS2 SP6 SPHK1 SPNS2 SPRN ST3GAL1 ST3GAL5 STOX1 STS SURF2 SYK SYNGR3 TASOR TCEA2 TCF4 TECTA TENT5B TFEB TFRC TGM2 THEM4 TIMM8B TIMP3 TIPARP TIPIN TLCD1 TMC7 TMCC2 TMEM52B TMEM74B TMEM97 TMPPE TNC TNFAIP2 TNFAIP3 TNFRSF25 TNFRSF9 TOE1 TP53AIP1 TPPP TRAK2 TRMO TTC34 UFSP1 UNC13A URAD UTP14A UTP20 WDR81 WNT5A WNT7B XYLT1 YIPF2 YOD1 YPEL2 ZBED2 ZBED3 ZBTB18 ZC3H4 ZFHX2 ZFP36 ZMYND11 ZNF107 ZNF268 ZNF362 ZNF37A ZNF425 ZNF467 ZNF497 ZNF594 ZNF629 ZNF697 ZNF699 ZSCAN5A
